Paper: PMC8105653
Gene lists read by software from the paper's tables and supplementary files (Rummagene). Names were converted to human gene symbols, whatever the organism studied; row order is not kept.

Column: main.nxml--Female
Caption: male and female clusters and genes identified as “significant upstream regulators” across multiple clusters (**Table 4**)  Significant upstream regulator of DE genes across multiple clustersTranscriptional regulatorBCL11AHTTMYCMYCNYAP1CTNNB1MECP2PMLTP53
Genes (10): BCL11A CTNNB1 HTT MLXIPL MYC MYCN NFKBIA TP53 YAP1 YY1

Column: main.nxml--Unnamed_2
Genes (9): BCL11A CTNNB1 HTT MECP2 MYC MYCN PML TP53 YAP1

Column: mmc10.xlsx-Sheet2-Transcription_factor; mmc10.xlsx-Sheet2-Transcription_factor_1
Caption: scores and p values for all the pathways for each cluster are presented in **Table S9**  Table S9. Significant upstream regulators of dysregulated genes for each male and female cluster, related to Table 4
Genes (497): AATF ACTN4 AFF1 AFF4 ALX4 APBB1 ARID1A ARID1B ARID5B ARNT ARNT2 ASCL1 ASCL2 ASH2L ASXL1 ATF1 ATF2 ATF3 ATF4 ATF5 ATF6 ATF6B ATF7IP ATN1 ATRX ATXN1 BACH1 BARHL2 BARX2 BCL11A BCL11B BCL6 BCLAF1 BHLHE22 BHLHE40 BRCA1 BRD7 BTG1 BTG2 C1QBP CALCOCO1 CALR CARM1 CBX2 CBX5 CCDC62 CCND1 CDKN2A CDKN2D CEBPB CEBPG CEP290 CLOCK CNBP COMMD3-BMI1 CREB1 CREB3 CREB3L1 CREB3L2 CREB3L4 CREBBP CREBZF CREM CTBP2 CTCF CTCFL CTNNB1 CUX2 DACH1 DACH2 DDIT3 DEAF1 DEK DLX1 DMRT1 DMRT3 DNAJB6 DRAP1 DTX1 E2F1 E2F3 E2F4 E2F5 E2F6 E2F7 E2F8 E4F1 EBF1 ECD EDF1 EGR1 EGR2 EGR3 EHMT2 ELK1 ELK3 ELK4 ELL ELOC EMX2 EN2 EOMES EP300 EPAS1 EPC1 ERF ETV1 ETV4 ETV5 EZH2 FANK1 FEZF2 FIGLA FLI1 FOS FOSB FOXC1 FOXC2 FOXD1 FOXF2 FOXG1 FOXK1 FOXM1 FOXN2 FOXO1 FOXO3 FOXO4 FUBP1 GATA1 GATA6 GLI1 GLI2 GLI3 GLIS2 GMNN GON4L GPBP1 GTF2B GTF2E1 GTF2F1 GTF2H4 GTF2I GTF2IRD1 HBP1 HCFC1 HDAC1 HDAC10 HDAC2 HDAC3 HDAC4 HDAC5 HDAC7 HELT HES5 HEXIM1 HIF1A HIVEP2 HLTF HLX HMG20A HMGA1 HMGB2 HMGN1 HNRNPD HNRNPK HSF1 HSF2 HTATIP2 HTT HUWE1 ID1 ID2 ID3 ID4 IFI16 ILF2 ING1 IRF4 JARID2 JUN JUNB JUND KAT2B KAT5 KCNIP3 KDM4A KDM5A KDM5B KHDRBS1 KIDINS220 KLF1 KLF13 KLF2 KLF3 KLF4 KLF5 KLF7 KMT2A LDB1 LEF1 LHX1 LMO2 LMX1A LMX1B LYL1 MAFB MAFF MAFK MAML1 MAML3 MAX MBD2 MDM2 MECOM MECP2 MED1 MED13 MED30 MEF2C MEF2D MEN1 MESP1 MITF MLX MLXIPL MNT MSX1 MSX2 MTA1 MTA2 MTA3 MTF1 MTPN MXD1 MXD3 MXD4 MXI1 MYB MYBL1 MYBL2 MYC MYCBP MYCL MYCN MYOD1 MYRF MYT1L NAB2 NANOG NCOA1 NCOA2 NCOA3 NCOA4 NEUROD1 NEUROD2 NEUROD4 NEUROD6 NEUROG1 NEUROG2 NFATC2 NFATC4 NFE2 NFE2L1 NFE2L2 NFIA NFIB NFIC NFIX NFKBIA NFKBIB NFYA NFYB NFYC NIBAN2 NIPBL NKAP NKX2-1 NKX2-3 NKX3-1 NONO NOTCH1 NOTCH2 NOTCH3 NOTCH4 NPAS1 NPAS3 NPAS4 NPM1 NR2C1 NRF1 NRL NSD1 OTX2 PAWR PAX4 PAX6 PBX1 PBX3 PCGF2 PDLIM1 PFDN5 PHB1 PHF6 PIAS1 PIAS3 PITX2 PKNOX1 PKNOX2 PLAGL2 PML POU2F1 POU3F2 POU3F3 POU3F4 POU4F1 POU4F3 POU5F1 POU6F1 PPARGC1A PPARGC1B PPP1R13L PRDM1 PRDM8 PRRX1 PSIP1 PSMC5 PSMD10 PTTG1 PYCARD RALY RB1 RBCK1 RBFOX2 RBL1 RBM14 RBPJ RCAN1 RCOR1 RCOR2 REL REST RFX1 RFX2 RFX3 RFX4 RFXANK RING1 RREB1 RRP1B RUNX1 RUNX1T1 RUNX3 RUVBL1 RUVBL2 RYBP SATB1 SATB2 SCAI SERTAD1 SETBP1 SIAH2 SIM1 SIN3B SIRT1 SIRT2 SIX5 SMAD1 SMAD3 SMAD4 SMAD6 SMARCA4 SMARCB1 SMARCC1 SMARCC2 SMARCD3 SMARCE1 SMYD1 SNAI1 SNAI2 SOX1 SOX11 SOX12 SOX17 SOX2 SOX21 SOX3 SOX4 SOX5 SOX6 SOX9 SP1 SP110 SP2 SP3 SP4 SPDEF SPI1 SQSTM1 SRA1 SREBF1 SREBF2 SRF SRSF2 SSRP1 STAT3 STAT4 SUB1 SUPT16H SUPT4H1 SUPT5H TAF1 TAF4B TAF5 TAF6 TAL1 TAX1BP3 TBP TBPL1 TBR1 TBX2 TCF20 TCF3 TCF4 TCF7L1 TCF7L2 TERF2 TFAM TFAP2A TFAP2C TFAP4 TFB1M TFDP1 TFDP2 TFE3 TFEB TGFB1I1 THAP1 THOC1 THRAP3 TIAL1 TLE1 TOB1 TOX TP53 TP63 TP73 TRIM28 TRPS1 TRRAP TSG101 TSHZ3 TWIST1 TWIST2 UBE2V1 UBN1 UBTF UHRF1 USF1 VAV1 VAV2 VAX2 VEZF1 VHL WBP2 WDR5 WWC1 WWTR1 XBP1 YAP1 YBX1 YY1 ZBTB17 ZBTB7A ZBTB7B ZEB1 ZEB2 ZFHX3 ZFPM1 ZFPM2 ZIC1 ZIC2 ZKSCAN3 ZMIZ2 ZNF143 ZNF148 ZNF202 ZNF24 ZNF326 ZNF335 ZNF426 ZNF467 ZNF496 ZNF536 ZNF613 ZNF667 ZNF746 ZNF76
